Paper: PMC5071887 (part 3 of 12)
Gene lists read by software from the paper's tables and supplementary files (Rummagene). Names were converted to human gene symbols, whatever the organism studied; row order is not kept.

Column: srep35270-s4.xls-LGG_0_7_IMR90-Gene
Caption: Supplementary Table 1-3
Genes (1849): OR52B6 ADH1A ADGRV1 BCLAF1 TCF7L1 LRRC32 ACP2 TMEM109 FMO3 ANK1 MYH3 OR51F2 DYNLRB1 MEGF10 NDUFAF7 UBXN7 OR51G1 SETD2 SETMAR GFM2 PNPLA6 IDH2 DNAH2 REG1B TMEM39B SEMA3B MAF ASB1 DLX5 CYP26B1 PSME3 ADD2 ALKBH6 TMEM131 FASTKD1 POLR3A SIVA1 PRX MIA3 ADIPOR1 PRAMEF12 SCAI SYNE1 MCTP2 GRM1 AGA RASGRF2 FAM120A NOL6 POLR3GL PRRC2C FZD10 PTPN14 CHN2 CASR PCDHA11 MPZ IKZF1 KRT15 COG5 ZNF492 TUBB4B RGMB AQP10 H1-2 USP24 NSDHL ABCA3 SVEP1 DENND1A RAB38 BMERB1 KDM4C TNPO2 SKI GPRC5B NCOR1 ATAD3C TMEM252 BCL2L15 A2M PCDH11X IRF8 BEGAIN BTRC RGPD4 ZNF429 SLC4A3 ZW10 BICD2 CBLB RILPL1 PDE1B TBC1D25 NCOR2 PCDHA5 FIGNL1 CUX2 IL6 PADI2 NLRC4 DNAAF9 IGF2BP1 MAGEC2 MAP1B ITPR2 SDHAF3 NAT10 MED12 GMPR MAN2A2 APBB1IP PPP1R3A HLA-F MIDN OR5T3 POM121L12 DDI1 SLC9B2 FANCD2OS PER1 SLC16A12 RBMS3 R3HDM1 CYP11B1 TTC12 PTPRZ1 ASTE1 DMBT1 CHD5 CATSPER1 LAMC1 LMCD1 SRRM2 FTSJ1 CLEC4M GBP1 SOX17 PXDN RPS6KA3 OR5H6 TET1 AMER3 SIK2 TMEM132A MAVS MYLK SLC7A9 POLR1A RYR2 TAS1R2 FAM120B MYH4 RPS6KC1 RGS3 RNF32 GPATCH8 ALOX12B CCDC148 STPG2 ZNF189 ANTXR1 FSD1 XRN1 CLVS1 IL18 HTR2B CEP128 PIK3CA CDH17 GUCA1B ZNF91 ALDH7A1 COL18A1 RADIL ATP9A USP35 PTPRO LIG4 MCTS1 FASLG B3GNT5 CIITA ZNF567 DSTYK SYNPO SLC34A1 GPR180 CCT7 ANO1 PDIK1L OR8J3 EGFR CTIF DUOX2 TRIM7 MRAP2 PDIA6 RABL6 IL17F HHIPL2 FBLN1 F5 MEN1 TPX2 PRICKLE1 CTSC SLC30A5 RLF DNAH9 HIVEP2 GPRC5D GRM7 VRK2 G6PC1 DPY19L1 PCLO CEP250 OR4D6 CEP126 OR51L1 FOXP4 RAP1GDS1 BNIP1 PIAS3 COBL MYH11 SNRPA PPHLN1 TTC14 SENP7 LETM2 CHRNA6 CDC42BPG DOCK11 ZNF697 KXD1 TBX5 LAMA1 GRM6 DPEP3 CDC14A LIMA1 SNED1 ZNF451 IL18R1 TOGARAM2 CYP4A11 HAL COL6A3 OR5F1 EEF1A1 KLHL25 UNC45B VCAM1 OR4X2 FER1L6 BSN FGF5 SLCO4C1 TNN PSMC4 ADAMTS20 EYA4 NTF3 CACNA1G TELO2 CEP104 PPP6R2 MTO1 CFAP251 ANKRD11 ZFP57 CARD11 FRK NAB1 CHGB ANXA1 ACSM1 XIAP PLEKHN1 SART3 CYP4A22 IL2RB RUFY2 GRIPAP1 NOS1 CDH6 LRRC8B TBC1D2 SLC1A4 APOB ZNF592 UBE4B ITGA7 ADCY1 TBC1D8B ZDBF2 MAN2B2 GGT6 BTNL2 HK1 KRT38 FRAS1 PCNX2 SYTL1 SLC4A1AP SP140 PHF10 LAD1 EIF4G3 RPRD1B TADA2A EBF3 NRAP COL4A6 AGBL5 SPTBN1 COL5A2 MAP3K4 NUP210L CCER1 PGLYRP3 RLN1 TPM2 NUP88 KIF1B OR51V1 MYO1F PI15 PAPPA2 UGT1A6 ALDH1B1 FAM47A SBF1 TNRC6A ESRRB CDC20 GAL3ST4 PRSS50 FCHO1 KLHL17 FUCA2 MIB2 HIVEP3 KCTD16 ABCA12 LRIT1 AP4E1 MPP7 CNTN3 DHX38 PKP1 ADAMTSL1 EMILIN2 TRIP12 HSD17B4 PROKR1 ELAVL2 DUSP5 PRSS22 VAMP5 LCE2A CTNNA2 SLC35G6 REXO1 ELANE EDAR NFAT5 LTBP2 CD3D CPVL GUCA1A ATRX SGIP1 SEMA3F CD2AP VWA3B EFTUD2 GRIA1 TANGO6 VPS13B OR5M3 MYH13 DCN DLG3 GEMIN6 TRPV2 COL27A1 MYO5A ITGA3 STAB2 MGARP COL2A1 ZAP70 RORB AHNAK OTOF BTNL8 EPHA5 DCC PPOX ADGRA2 GPR137B FOXS1 MTX3 INTS13 PPAN XKR9 SLCO1B1 SRRM4 OR6Q1 PCNX1 KRT9 SZT2 LIMK1 TRPM6 ITIH3 PRR23B MAMDC2 AARS2 EXTL1 CCDC158 ITIH2 SYNE2 CR1 CACNA1H HCN3 OR5AS1 ZNF20 DAPK3 MYO7B MS4A7 BPIFB3 KCNJ12 HCFC1 FOXK1 GALNT17 TANK SCN1A CSMD2 SPATA31C1 MDC1 ERI3 C4BPB AP3B1 OR4X1 ST3GAL6 EDNRA SNRPB2 RALYL NUMA1 P2RY2 PCDHAC1 CDK12 STAG3 THSD7B MED1 MRPS27 THOC6 SLC26A5 RAB11FIP5 SELE EP400 DCST2 MYH8 NOX5 ITIH4 ACSS3 PIMREG LETM1 RBM33 SDR42E1 GABRA3 MED23 C6orf118 MAPKAPK5 CLUH WDR24 FAT4 TNFRSF13B TMX2 PKHD1L1 GLI3 GLUD2 DAGLA HELZ2 FLG ITLN1 ATF7IP SPPL2A GDPD2 TFAP2D SLC23A3 AGAP3 TENM1 NIPBL FGD5 TAT MYT1L PTGS2 ATF7IP2 ZNF425 ST3GAL3 SLC19A1 DHX35 CERS3 HCN2 PM20D1 SLC6A11 ERCC6L2 PHLDB2 SHPRH IL33R SF3B3 ADAM20 GPR45 CYP2C18 SLC39A4 FYCO1 SANBR ANO2 MYO9A DDX24 CHST1 LTV1 CPT1B PHF3 BFSP2 GPATCH3 PLEKHA1 CCR7 MCHR2 CCDC82 OR10A3 CCN5 GPR26 ADCY10 ASTN1 ADSS2 ADH7 NOBOX GRM4 ARMC2 RPS6KA1 DYNC1H1 OR10C1 TEX15 WARS2 RPAP3 MAGEB16 HCN1 AUTS2 TMEM17 KIF4B XKR7 MUC17 CTTN MS4A14 UNC5CL SH3TC2 VEGFC TINAG SAG AMMECR1 OR5H2 MYH7B ZNF691 HTR1E KLRF1 ABCB1 HGF DST OR5P3 CCNT1 TYRP1 TUBG1 CCP110 MTARC2 TBC1D4 MKI67 TBC1D9 EPHA8 CP ATAD2 RFX6 PLA2G4A ZNF506 FOXM1 SH2D1B CPSF7 ASPN CERKL MBNL3 PLD1 ABL2 PRPF40B ENPP2 LRRC8D UNC13A HNRNPF RERE G0S2 PNMA5 MAPK7 OR9G1 SLC22A25 SLC17A5 KIF1A MARK1 CYP1A2 DAB2 USP40 NPR3 RIF1 SCN5A STPG1 OR8U3 GDI1 CDK14 ACACA GNAS PLCG1 HOXC13 FLRT3 DENND2D UNC5D PRKG2 MGAT4C ABCA7 MZT2A SLC5A1 UBR5 FANCC SLC35D3 SHC1 RHEX APEX2 SGSM2 TMEM79 ANO9 P2RY12 SI SETD5 CEP97 GPR31 TRPV5 ANO6 DMRTA1 DGKK ZNF804B ACOXL CLIC3 MUC16 RENBP RAB3GAP2 PTPRF FBXL7 ALS2 ANKRD46 GTPBP8 FOXP2 XIRP1 CCKBR MYO15A KLF5 DSG1 NAGLU TRPC3 HCAR1 SEC14L5 AKR1C3 PLXNA4 TAPBPL NELL1 TMC3 HGD PPIP5K2 DCLK2 NEK9 NT5DC3 MFAP4 OR56A4 FLNC XIRP2 CBLN4 ZNF679 EPHA4 SIRPD GIMAP5 BAG6 CCDC13 UXS1 NRK UBAP1 PTPRCAP AHNAK2 CATSPERB GBP5 LTBR ZNF200 EHMT2 FOXB2 ITPRIPL2 CCDC88B RIMBP2 PCDH12 ZNF630 CCDC181 ANXA9 CKS2 PKD1L2 KRT83 ANKRD34B OR4C11 TAF1 SLC29A3 TBC1D31 KEL MTMR7 DNAJC16 LMOD2 TCF12 ITPKC PBRM1 KCTD19 TPO PPFIA1 MAGEC1 MTA2 DIP2A NES ZC3H14 TENM3 PGM5 COL22A1 NCAPD2 DCAF12L2 ECT2 ACAN FCRL3 TNFRSF11A ZC3H12B RAB17 HMCN1 CHMP1A TFRC TRIM15 CAD TRRAP CRTC1 FEM1C TBK1 RGS6 ENTREP1 GPR83 TDG SH3GL3 CHRM3 FFAR1 ABCF2 SH3GL2 CDH12 VDAC3 FLG2 SASH3 DAPK1 RS1 LRRC7 IL10 WDR27 PCARE RBFOX1 OR52E8 TRPM2 SHFL ABCA13 GNPDA1 ADAMTSL4 MAP7D3 GPR149 SLFN11 NDOR1 DCLRE1B UGT2B11 VPS13D CWF19L2 ADGRL3 DMXL2 MARVELD3 SYCP1 SERPINB7 GRB10 ADCY5 REPS1 TNR SYT16 MUC2 DDR2 GALE PDE6C HS3ST6 POLA1 PCBP1 EIF3L LAMA2 OR3A2 BGN SPATA31D1 RNPEP RAB33A SACM1L ZNF609 SREBF1 PFKFB3 CCNB3 CD1A YTHDC1 SOAT1 OR4C16 ACTRT1 LRP3 GANAB NBL1 ZMYM6 GABRA6 TPM3 SEZ6L2 COL1A2 CENPF FKBP6 SLC26A3 CUL4B CAPN11 CSTF1 DPPA3 WNK2 FBXO36 RGS21 STK32A FBN3 CD163 SMC2 DGKD MINAR1 OR52B4 CETN3 MKRN2 HEPHL1 CDH1 COLGALT2 LAMP2 SLX4 ZKSCAN2 PPP1R3F ZBTB40 CXCR2 CACNA2D4 ESRRG DOT1L ANKMY1 MATR3 PCDHA2 TAS2R40 NOTCH4 CCIN MORC4 KIAA1549L PALM PCDH18 SYT10 ELAPOR2 GABRG2 COBLL1 VAV1 MYO5B CWC22 CLCA1 FMO1 ACLY CLN5 ALG6 AGL MYLK3 GPBP1L1 STX11 ACKR2 COL9A2 SYTL2 SPAG17 PPRC1 SECISBP2 KRT31 PRPF8 LDAH UCN B3GNT7 DAB1 DNHD1 CFAP65 KIF13B FAT1 EPPK1 ATG2B OTOGL DNAH1 ZNF138 CHD6 MINDY4 GPRIN3 MATN2 RNF208 CR2 PRPS1L1 HEPH KLKB1 YIPF1 ORC4 ZNF438 HS6ST2 CTSV PALM2AKAP2 OR1D2 BMAL2 PLAGL2 DHTKD1 DRC1 CNKSR2 CD58 RPS6KA6 OPN4 SFMBT2 AOC1 SACK1B ZNF441 CLSTN1 CCDC30 PTPRJ MUC6 FGD6 CYLC1 TBX18 TTC27 IL36R RPS6KL1 MTOR CLPSL1 AFF2 LRIG3 SLC25A14 HIPK1 FARP2 NRROS ACD ADAM2 ACER2 PTGFRN DQX1 PDE2A TAF2 ATP4A G6PD NBAS AMBRA1 PTPN21 PARP12 NTN3 KRTAP10-12 THEMIS RD3 OR5H1 MYORG ZNF618 PLEKHG5 FMNL2 PATJ CD1B SCN3A OPN5 PPP2R5D SLC13A1 PCDH19 KALRN ADRB2 PTPRD NDUFS1 TUT4 ACAD11 DGAT2L6 TAF1L USP51 TRMT13 MINK1 CDH23 SERPINB3 SUCO RNASEL ZNF763 SSUH2 GGT7 SIPA1L3 DNAH8 LGSN CCDC33 PRF1 FZD9 MFSD6L IPO9 MACF1 ATP8B3 MAX CNNM1 YME1L1 FRMD4A SLC22A8 JKAMP RIDA KIF2B SPATA31E1 PCDHA1 CCDC136 LMLN MUC5B ADGRL4 PDZRN4 RTL3 PGK2 ITPR3 TACC1 GRIA3 UFSP1 MPPED1 VIL1 NMBR H4C7 ATXN2 ABCB10 CDC14B CELSR1 TTK PPP1R16B PTPRC CNTNAP2 NEB PLIN4 FCRL2 OPRD1 SYTL4 MTCL2 OR5D18 ASB2 TMEM248 CPS1 TBCK HNF1B IBTK VCAN PTCD1 CYP2C19 OR9A2 RB1CC1 DPP3 IRS4 DSG2 NLRP14 LCT WFS1 RAB3B NPHS1 PTEN ZNF362 LRP1B SLC6A6 PRB3 GK2 COL7A1 ADAMTS9 NOL4 OR4A16 JMJD1C IFT52 MATK CIMIP5 CDH4 HERC1 PLEKHA5 KLHL14 RBP3 OTX2 ACER1 HDAC4 CREBBP EIF1AX TP53 TRIP6 SLITRK3 CAMTA1 SESN2 IFRD2 BTK SEMA4A HCN4 EPHA3 USP31 PKD1L1 CADPS2 BRSK2 TCHH CNTD1 DYNC2H1 TTLL5 OR1M1 ACSL1 APLNR TSG101 PMEL ACACB DNM2 ECM1 TRIM39 MAML2 PRKDC OR13A1 CDK19 SLC25A38 DNAH10 HADHA CCNG2 ARHGEF2 CXCR1 ASB17 RHOBTB3 DIXDC1 TMEM132B COL4A5 AKAP9 TNNT3 MGAT3 HSPA4L POLR3H ZNF169 MTRR HPS6 H3-3A GLI1 GSPT2 USH2A FREM1 ZNF41 ALDH4A1 ANKRD50 SLAMF7 CPA1 RUSC2 TTC17 THSD4 PKLR DNAH7 RASSF9 LRRK1 CD163L1 PLCE1 PCDH20 ACSF3 CELSR2 SDK1 INTS4 TRIM54 IGSF22 AURKAIP1 GAS2 ADPRH FAT3 OR52I2 GLIS3 SMAD1 RIMS2 COQ8A LMX1A TMEM270 CDH15 OTOS CCDC88A ABCA4 FPGT NCKAP1L TTBK1 KRI1 MAP3K19 COL19A1 SLC5A7 CD93 PLCG2 FCGBP NF1 TLR6 TPSAB1 C8A PYROXD1 DNMT3A HFM1 MYH10 JAML TMEM120B DOCK4 PPP3R2 HEATR5B AP1S1 EHMT1 KCNS3 ALAS2 TESK2 RBMXL1 WIPI2 ZNF831 PA2G4 CYP3A4 MYO18A HEPACAM2 CFHR3 KMT5A OR2V2 EFEMP2 ACSM2A ATP11C GABRA4 TARS1 DOHH SSTR4 BOD1L1 FZD7 SPINK5 GDF6 PIKFYVE ECPAS KCNAB2 OR13C2 GBP3 HDX CD22 PSD3 MROH2B ENPEP ZNF683 ATP8B4 ZNF878 ARMH4 OR1S1 GJA8 ESX1 CLCA2 AMER1 TRPA1 LBH SH2D2A PCDHA4 PC JAKMIP3 PLEC LEP PBDC1 OR5M9 KATNIP KMT2D SERPINB12 RIN3 OR5AN1 ZCRB1 SSTR3 TLN1 OR52N5 NELL2 PGAM2 OLFM3 SIGIRR RRAS2 HECA DYNC1I1 TCFL5 RTL9 HAPLN1 SLC30A2 OR56A1 PKHD1 BAIAP2L1 ULBP1 MS4A8 ANKAR SNX17 MED14 RARS2 PTPRM KRT35 HRNR KLHL13 ELAPOR1 MYOF ZNF536 FGD3 OGDHL AIPL1 PLK1 SAMD3 THEMIS2 ITGAE ST8SIA2 CNTN2 MCCC1 GLI2 C5orf34 BLTP1 IFIH1 PUS7 INTS6L RP1L1 CCDC149 DDX4 PEAR1 DYSF TEAD1 WDR62 ZDHHC13 TSHZ2 ADGRF4 CLIP2 DNAJC7 TMPRSS6 CDKN2A NBEAL2 DNAH11 PTPRB DNAH5 GRHL3 FCRL5 AMOTL1 USP8 SMC4 IL21R NOC2L IL20 CACNA1E MICALL1 MORC1 PRDM16 KDM5B SLITRK6 PTER MUSK DVL2 OTOP1 ARHGEF4 PPL MTF1 NLGN3 GPRC6A MSX2 AGAP5 CLHC1 APOBR MPDZ MTHFR SHKBP1 CACNA1B CUBN PRCP OR6K2 DDB2 TENM2 KCNB1 RREB1 KRT71 EPB41L3 JAKMIP1 NEGR1 GPR139 HIPK4 TYMP KCNJ13 TRIM55 MYCBP DCLK3 CDC20B FSTL5 FBXL18 UPF1 SMARCA1 KIF26B RBM12B TCF7L2 IGSF10 SPATA2 RHAG ASB4 CSMD3 MT1HL1 JCAD LSM14B CATSPERE NINL CHST15 NID1 MDN1 LRIG2 PAK3 COL25A1 PTPN23 XK ARMC3 OBSCN PNLIPRP1 MYH15 MORN3 FAT2 KIAA1217 SRSF11 SERPINH1 DIS3L2 ABLIM3 FLT4 DDX51 DMKN ALDH6A1 SPRR2G OR2Z1 RAB11FIP1 ITGA5 LAMC2 GRIN2B TMEM63B DCHS1 ROS1 TNFAIP2 SLC24A2 EIF3A CD82 OR8K1 MFHAS1 PGR IGFN1 API5 INF2 PITPNM2 ZNF143 CHAT SAA4 DLGAP5 ETV5 DNAJB14 PCDHB5 LRBA NDC1 DYNLT2 PLCD3 TACR3 SLC25A53 APCS ABCG8 KCNH8 LRP1 SLC35F5 SLC9A2 PTPRR TRIML1 SEC61A1 TAOK1 HECTD4 CEP89 MRS2 DCAF12L1 FAM161A SELENON ACTL8 RXRG CDH9 CD109 SEMA6C DEAF1 STAB1 AGAP1 IQGAP3 MYOCD GSDMD ASXL3 TSGA10IP COL24A1 TSHZ1 FGL2 TC2N ABCG5 OLFML2B CRLF3 KCNK13 MAP7 SHROOM3 ZNF638 C3 PCDHB3 MYOC OVGP1 ANO7 CTDNEP1 CRHBP USP44 F13A1 GRIP2 MAST2 CEP68 FHL5 RABEP1 KERA NPAT DAG1 CTSZ KRTAP10-10 ACVR2A MRGPRX3 RET CILP2 COLEC11 SNCB BARX1 THBS4 OPHN1 HSPG2 SHANK2 PCSK2 ZNF560 KMT5B SLCO2A1 SPZ1 OR5M1 CFH ADGRF1 CPN2 COX4I2 CD44 OR9G4 RPP30 DLX4 HTR3A TNXB TMEM86A SCN2A TMEM161B PLCB1 LRRTM4 ALPK3 RUNX3 HDAC10 GAS2L2 ABCC11 VRK1 CEP15 RUFY4 ZBTB11 P2RX2 OGT LGI1 SOFU1 COL15A1 LAT INAVA HSPA5 KCNG4 PACC1 POLQ CLCNKB KIDINS220 DIAPH2 SLC17A6 KIF6 RAD17 CNTNAP3 ANAPC15 RUSC1 FERMT3 AGBL1 ITPR1 PDZD2 TTC21A NAV1 MUC1 EEA1 PPEF2 EHBP1 PTPRS ZNF182 TIMELESS LINGO2 DCHS2 IL22RA1 PWWP3B ANK3 TSHR DMTN PRODH2 ASPM LCE3C POLR2G SP100 SAXO1 NRCAM ROM1 MGAM LRIF1 USP53 PTCH2 GLUD1 TNRC6B SLC2A3 ACP3 CTCF TRPV6 PCDH7 BAZ1B ACTN3 SLC9A1 CAPN13 LCE5A SMARCA4 LRRIQ1 USP30 DNAJC11 LTBP1 PRSS57 ABI3BP TREML2 ZBTB20 F2 KRT73 UTP18 ACSL6 RP1 DPPA5 XAB2 RELN ZBTB49 ROR2 ALDH1A1 DNAAF4 CASD1 MYH2 PLB1 PCDHA3 SLC35F1 OR5M11 MYO3A ACSBG1 KPNA5 EPHB6 FAM174A INSRR PCDHB4 TIGIT CEP170B COQ5 DCAF6 EXPH5 HLA-DOA KCNA10 OR8I2 ICMT ZDHHC7 LAMA3 ZBTB38 FBLN2 FZD5 SLC44A5 SPTBN4 CACNG3 FCRLA RANBP2 AFP FBLN7 PML MAGEA3 ARMC9 SEMA4D FANCD2 PHF13 SNRPE PTPN11 GPR50 METTL16 WDR33 TRPV4 NKAIN2 PTPRU KRT26 ADGRF5 IL16 INTS3 GIGYF2 ATG16L2 NDST3 TTYH3 IGSF1 ARID1A SEPTIN11 NPY DAO C11orf42 ANKRD40 SLC45A4 PSPH ADARB2 ASB7 RYR1 PAK5 ZNF208 NUP210 CHRNA3 XCL1 TRAPPC11 KLHL30 TMCC3 LHFPL4 EPN3 PDE8A PPFIA4 HBD TIE1 BSDC1 MYO5C C2 FNBP4 SERPINA3 GUCY2F FCRL1 PIEZO2 KDM2A SLC20A2 PANX2 KIF21A PHB2 PHF23 SEC16B SLC5A8 GABRP AMPD1 POLE EDEM3 SLC7A2 ZAN SERPINI1 ZC3H6 CLCN3 VIT FYB1 APIP KSR2 DMD MAP3K1 LRRC4C HAUS6 ABCC3 TANC1 GFAP NCKAP1 AKR1B15 SNRNP40 MMRN1 UGGT2 GAPVD1 PLA2G2D RMI1 ALMS1 KRT20 RDH8 HOXA1 SLC44A3 MAG TFAP2B GHITM CDSN GRK2 GRID2 RFX4 KCNU1 CBFA2T3 RNF150 SOAT2 ZNF215 EXOC4 NEK8 SIPA1L2 MEP1A RBP1 EVL IRAG1 PLPPR1 CDYL2 IL33 SCN1B PCMT1 FFAR4 MET TPR AVPR1A NAV3 XYLT1 MYO7A MS4A6E HECW1 ARAP3 CACNA1F MAGEE2 MYCBP2 SYBU STXBP2 NCF2 DNAJB7 VIRMA CCDC110 FOXN1 ATXN2L SNX7 ACTN4 TPP2 AK7 SPTA1 PCSK6 POFUT3 SRCAP OR52E4 SLITRK5 CELSR3 GABRA1 SMPD3 CRYBG2 XDH ICAM3 DRC11 BPIFC ABHD16B GATA3 GALNT6 GALNTL5 SLC5A9 PLBD2 TFCP2L1 LPA SENP3 HS3ST4 IL12RB1 MARCHF11 CARMIL2 HJURP TRIM52

Column: srep35270-s4.xls-LGG_0_2_hESC-Gene
Caption: Supplementary Table 1-3
Genes (798): SMPD3 SH3GL2 AHCYL1 SPP2 WDR75 GCNT1 FOXS1 TNR CHD5 ABCA13 RDH8 OSTF1 ZFP69 LRIG2 SMC2 STX19 OR6N2 ATRAID PHACTR3 PPAN PLD3 ENTREP1 MAP7D3 ATAD3C CCDC82 CADM1 HTR2B KIF1B PLIN4 POLR1A ITGAE DNAJC16 PTCH2 UBAP1 DNAH3 GLI2 ALPK3 IL33 GCN1 IGFN1 NRDC SMAP1 F5 KPRP SPAG17 RDX LAT COL9A2 BUB1 RASGRF1 AMPD2 ATCAY SPATA31E1 PREB ARHGEF16 HHIPL2 ENAH PRDM16 CBLB PDE1A HTR1E CERKL SNRPE ZNF675 USP6 RETNLB FCHO1 PCYOX1 IQGAP3 SEC14L5 ZNF260 GDAP2 SHC1 RARRES2 ZNF683 TOLLIP TAT PITPNM2 KRTAP10-10 SAA4 UBA2 OR9G4 ZNF506 CNTLN ADGRF4 DCAKD LRIF1 TMEM252 CDKN2A COX4I2 XCL1 ATP4A FOXB2 ADIPOR1 UFSP1 UPF1 MPZ NECTIN3 PLCH2 OR8J3 MUC1 EXT2 PHRF1 SPICE1 COQ8B KLHDC7A NEK4 ATP8B3 CACNG3 LCE3C NAA40 FGD3 ECEL1 GPR39 CENPF CABP4 PAX8 SCMH1 MRPS5 TMEM39B CELSR2 MED24 ASPN GPR137B MATR3 EP300 CAPN15 APOA1 MROH9 PGLYRP3 OR5I1 PSMC4 XAB2 PPP6R3 TICAM1 TEX55 MGAT5 SLC46A2 MAPKAPK5 CAMTA1 DMRTA1 KRT35 HIPK1 FGF6 MAN2B1 OR51B2 RLN1 PHF13 MEGF6 SLC9A4 FBLN1 OR8K1 CACNA1B TALDO1 NOL8 HDHD3 TMC3 ACSS3 KMT5A GPR25 SHANK2 SZT2 OR4F6 DEFB112 FEZF2 UAP1 ATAD3B KRTAP10-5 LINGO2 RGPD4 DPEP3 SLC17A5 APCS AKNAD1 DIS3L2 KLF4 C9orf152 B4GALT1 DOT1L HTR1D COQ8A GARIN6 AURKAIP1 ALDH4A1 FTCD KCNQ4 CPPED1 TIMM44 AKR7L ELAVL2 GMPR GRAP DNAJC11 MPDZ CDC14B PWP2 SLC22A25 OR5D18 CFHR3 EPHA10 NEGR1 DCLRE1B KMT5B HRNR CARMIL2 KLHL17 SLAMF8 COPA ECRG4 PDCD2L HNRNPL PPFIA4 FNBP4 PALM2AKAP2 CLCNKB SYT9 THEMIS2 OR6K3 APOBR ST3GAL3 KRTAP17-1 JAML GSDMB RAB38 MYORG EBF1 TTBK1 OR13D1 COL27A1 PANX2 AMPD1 MCF2 BCL2L15 OR5D14 PLXNA1 KRT9 ATG16L2 OR10A5 TENM4 OPHN1 FFAR1 OR7D2 RSPH9 DNHD1 LRP3 PAFAH2 ITGA10 CTTN ESYT3 CCDC89 POLQ SLC7A9 ULK4 DOCK7 PLEKHN1 DPP3 WARS2 ENKD1 LAMB4 CWC22 IL18R1 KIF27 AP4B1 RPS6KA1 C3 TESK2 MAN2A2 PRICKLE4 ANXA6 GALNT6 CLIC4 SDR42E1 SPRED2 SPDEF NHSL3 SESN2 CPLANE1 NAV1 SCN11A VPS25 SF3A3 TYMP CLEC4M OVGP1 CA5A GIPC3 SH2B3 MZT2A ZNF860 DNAJB7 IST1 GTPBP8 SETD5 CROCC TUBB4B CD44 MAGI1 ACOXL PIAS3 NOX5 INTS3 FMO1 CNN1 ZNF687 AK9 IL2RB KIF2B MAST2 TUT4 PTAFR OR9G1 NAP1L1 ARMC6 LAD1 FSD1 OR52B6 DBNL GPR27 OR52E8 PLXNA2 FBXO36 GMIP FGR ACD PTGFRN ERI3 IREB2 MUC6 PGM5 DCLK2 SH3GL3 SIPA1L3 CYP26B1 PTGS2 OR5M11 HSD17B1 IL16 BPIFC ABL2 CNTNAP3 MIB2 CHST10 UBE2G2 TMCC3 VAV1 GRK7 TCHH ABCA4 NPY1R ZNF91 ZNF536 TRIP4 ZNF177 FANCD2 SACM1L ADPRH TPSAB1 RAB3B ELF3 WDR62 DOHH IGSF22 CNOT10 MIDN CYP4A11 PPP3R1 MAG GRAMD1A DCST2 MYOCD ZNF431 CHAF1B LRFN2 XIRP2 NDOR1 CCDC181 KRT37 PLK1 SLC5A7 SELENON PBX4 SCN2A SLC35F3 MACF1 KCNAB2 NCKAP5 ANAPC2 ADAMTS9 PDIK1L ACTL8 ZNF148 AJAP1 SYCP1 NLE1 DAPK1 CERS3 MAU2 NBL1 KIAA1210 SYNGAP1 IKBKE MAGI3 LMCD1 TMEM86A IL21R TPM2 ZFAND5 AADACL4 COLGALT2 PTPN3 ANKFY1 CEP89 KXD1 CFAP410 YIPF1 TUBB4A AGMAT OR5L1 MGAT3 HAL ESPL1 MAPK4 GPR45 CEPT1 NRCAM MYO18A MMP20 NBEAL1 NCCRP1 CD58 TNRC6A KRT26 DMKN ST3GAL6 CEP97 KCNV2 TMEM17 NCAM1 FBLN7 MTF1 UBXN7 TBX5 MLLT1 G0S2 PPP3R2 KRT25 MYO7A GPATCH3 WSCD2 ROR2 TTC7A IFI35 EIF3L MUC16 SEZ6L2 RNPEP ZBTB40 DPY19L1 RANBP2 UBE4B EIF1AX KCNH4 C16orf46 ZNF676 ICMT MLLT6 UXS1 ZNF430 PLEKHG5 SPATA31C1 VPS52 PHF23 CYP39A1 HTR3A TRPM5 CLDN19 DCLK3 GPATCH1 APOBEC4 MYT1L OR8U3 PGLYRP4 ZNF609 DDX39B COL15A1 IBA57 CTSV CNTN2 ASB7 MOB3A MT1HL1 ITGB2 DMC1 LCE5A SLC22A8 KLHL25 ZNF697 FOCAD ALG6 KRTAP10-7 OR13C2 DYNC2H1 INO80D EDN2 ARID1A NAT8 DYSF NADSYN1 CILP2 CD22 MAMDC2 TNPO2 HFM1 MAF EHMT1 RNASEL SSUH2 MTHFR TRPM6 EXTL1 PANK4 SAFB2 CSF3 PKLR ACER2 CTCF NPSR1 OR2AG2 RYR2 DLK2 OR5K2 SMAD3 MYOM3 SCYL3 TESMIN ZNF624 SNRNP40 LRRC41 CLIC3 SLC5A5 HHLA2 ORC4 CD209 HIPK4 ERBB4 PTPN14 MYCBP NKAPL PLEKHO1 MYOC SLC44A3 LETM1 TTLL3 RNF208 CADM2 RYR1 SCN1B EPN2 TEF SLC2A5 FREM1 PLA2G2D ZNF878 RNF19B FZD9 EPN3 MTOR PGR ACP3 ZC3H6 ANKRD34A SLC24A2 WNT7A PTPRF PPFIA1 PLAA TIMP3 RUFY1 PLPPR1 OR10J5 KCNK6 PITPNM1 EDEM3 GPBP1L1 TYRP1 CPT1B POLR3GL ALDH1L1 EZH1 STPG1 MAP1S NPHS1 TRIM71 OR5F1 KLHDC3 MLLT3 ZDHHC7 ZMPSTE24 KDM5B PKP1 TYW3 LCE2A TMEM156 FEM1A INPPL1 SEC61A1 RUNX3 EIF4G3 RLF PIK3R4 ACTN4 TNNI1 SPRR2G SERPINB12 PLA2G4A AQP10 CD46 CCDC88B CISH PTPRCAP CELSR3 OR56A1 ALKBH6 ITIH3 VPS13D ZNF362 ZMYM6 CRYBG2 EYA3 LCT ZNF490 DHX38 EMILIN1 NOL6 NUP153 FMNL2 ITPR1 OR56A4 VGLL4 TNRC6B DNAH1 SRRM1 C4BPA HAUS6 ICAM5 CASKIN1 PHLDB2 ZNF169 RNGTT KCNT2 TRIM52 SGSM3 TPM3 ALDH1A1 RSBN1 RAB3GAP2 IFNA5 NUP210L CDH1 SEMA3B FANCC BBS4 ZNF189 SHBG ACBD3 ZNF385B ANAPC15 ICAM3 SLC5A1 LAMC2 ITPRIPL2 PER1 CPS1 CYB5R5 HBD SIGIRR SECISBP2 C16orf86 ZNF441 CEP15 LONRF2 CKS2 ZNF492 TMTC2 ACP2 ITPKC ZDHHC13 LHFPL4 ZNF618 UGT2B17 BARX1 MYH8 POU1F1 ADD2 SNRPA RORB KCNG4 SPTA1 KRI1 CCKBR CLSTN1 MAN2C1 GRIP2 DHDDS NDC1 RMI1 RND3 NFX1 RBMS3 HCLS1 IFT52 FAM161A TTN SLC30A2 MARVELD3 SCN3A POLR3H CPLANE2 OR10R2 DAO OPRD1 SCUBE3 NUMBL CARD11 OR5M9 EP400 SCN1A RBMXL1 SGIP1 SCN4B BSDC1 CASR CALCRL OR51Q1 ODC1 CRIP3 CAD ACVR2B CCDC30 OR13C5 GRHL3 GAS2 PADI2 ELOA ADCY9 MAST3 ZNF20 ARHGAP29 CDC20 TBC1D2 SLC6A6 TRPM2 IPO7 RHEX DCHS1 FKBP8 CCDC54 ARID5A TINAG PLBD2 ESRRG BRSK2 TAS1R2 FLG TH TRPM8 PLXNB1 TIE1 AMOTL1 SLC9A1 DCAF6 PCSK7 KCNA10 HOXC13 ROM1 MAPKAPK2 ELAPOR1 MYH4 RRAS2 GTF3C3 TENT5C JAK3 SCN10A MKRN2 STXBP2 TMEM175 VPS9D1 DNM2 DENND2D GALE KRTAP10-3 HDAC10 ADGRF1 HCN3 RUSC1 CCL25 FPGT PTGDR2

Column: srep35270-s4.xls-PRAD_0_4_hESC-Gene
Caption: Supplementary Table 1-3
Genes (1531): BICD1 TGFBI AHNAK COL27A1 KRTAP9-3 KIF21B SPMIP4 CRTC2 EPHA6 WAPL LHX5 TMX3 CDH17 XPNPEP3 TNFAIP1 TNFRSF4 MEGF6 CCDC150 ALS2 AKAP13 DUSP8 APOB CNTN5 KIF27 NUCB2 SCGB1A1 AMPD1 P4HTM TBC1D8 PHF5A PCGF2 HMCN1 TSC2 OR2AG2 IL4R NKIRAS1 MYH2 ROPN1 H1-0 PCLO GJB5 STARD3 UNC79 CELSR2 VAV1 TAB1 ISLR2 IL17RC IFNA16 FMNL2 SLAMF6 ATP2C2 RAB5C HLA-DRA PIAS3 LGR5 SLC39A5 SBF1 CAVIN4 SPRR1A RSAD1 AREL1 LRRC43 DAAM2 CTNNBL1 MRPL3 AKAP9 TGFA MACF1 ZNF443 FLG OR5M11 AGPAT3 CA12 CNTN1 PAX5 FSD1 CDC37 EPHA3 HK2 MYO9A ZNF678 CACNA1E CCR2 GLIS3 COL24A1 OR3A1 DMAP1 SRRM1 NOX5 PTPRU FBXO10 RGS12 RPH3A PRDM16 TNN ENAH IL18RAP ZNF93 FANCA MED1 OSBPL10 CDKN1A AMPD2 FAM151A SEC61A1 ZNF426 STXBP5L PDZRN4 CDCP2 SGO2 CNTN2 ZC3H11A SYCP2 STIL NEUROD6 DNM2 BLVRB S1PR5 ATG7 SH3GL2 SORT1 AGO3 SYNRG PRKCSH SNCG KPNA1 TUFT1 TMC3 ZNF780A RBM5 CTSC ALKBH5 SERPINA6 ABCA2 PGM5 ZNF181 AP3D1 CST7 OR9Q2 TSPAN4 TMCC1 RNASEL PTK2 SF3A3 HPCA NOL8 CNOT10 CDH13 INTS7 MSRB1 POU2AF1 COPZ2 SPATA6 PGM1 CSPP1 FAM120A OR5T1 LCE5A KSR1 CAMSAP3 SREBF2 HNRNPL KRTAP4-5 DCHS1 CD248 SESN2 HSPBAP1 TBC1D2B CDCA7L NAGS ZNF430 H2BC12 ZNF846 EXTL1 ABCC4 RFK ENTREP3 NBPF10 TNNI3K SYNC PRSS50 WASF2 CACNG3 CSNK1E N4BP2 EXOSC10 TCAP IGSF10 EEF2K CEP350 BAZ1B LSP1 SOX13 GLCE ZNF621 FANCD2OS TEKT3 VIPAS39 CHI3L2 CATSPERG GRIK3 SLC26A6 LYSMD1 SEZ6L2 MYF5 ATP6V1C2 SP8 RIT1 OPN5 OR10Q1 VEGFA ZNF557 ZC3H18 TAF1 MRPL15 ALG2 TAF15 ARID4B THAP3 NCOR2 MNS1 RNF20 AATF NPHP4 SETD5 MUC3A ECSIT ZC3H12A SLC51A KIAA0319 NRXN2 SLX4 B4GALNT1 NPPA CAPZB ALPK3 GFPT2 PROS1 KRTAP4-12 KLC2 CCNL2 GLIS1 PIK3C3 ADRA1D P4HA1 NR1I2 SCAF8 AP5Z1 CYP4Z1 OR5W2 CNTNAP3B ZFHX4 AKT2 DNAH9 ZNF254 FEM1A HMGB3 DMXL2 TRPM8 ABCC9 ADGRB3 RGPD8 KCNQ2 SCYL2 SLC35D2 TXN2 BARD1 TJP3 SPTA1 CTTN CACNA1S GFUS ZNF536 RIMBP2 KIF2B KAT6B SLC27A1 GPATCH2 SIPA1L3 GJC2 SPINDOC CXCR6 NR4A2 FEN1 STPG1 NR1I3 ATP8B4 SLC6A20 MFSD6 TMEM184B AMIGO3 VHL FOXD2 USP3 LRRC3B SYT12 GSTM2 CROCC HTR3A DMXL1 PRKACG NCKIPSD FBXW10 IGSF3 CHI3L1 RGPD3 CCDC66 KLHL26 ALX1 HTR2B MPEG1 FZD9 PRPS1L1 UBIAD1 AMDHD2 OR4C6 NUP107 S100PBP RASGRF1 NLRC3 CENPT PNPLA5 RIMKLA ZNF714 ARID5B EFCAB7 ASH1L BTBD10 GSDMB HP1BP3 CDH3 IFI16 ZKSCAN2 ACTL7B LRRC14 NHLH2 SV2A CAND2 MUSK SLX9 WSCD2 OR4A15 DPPA4 KCNQ1 INTS3 SSH3 SPEN SYCP1 OR8K3 CCDC171 DNAJC10 NCAM1 SYT1 NECAP1 KANK2 AAK1 CAPN11 NID1 GSG1L RCL1 ALDH3A1 TNFSF14 VPS33B ACSBG1 EPPK1 SERPINA10 PEDS1 TIE1 LLGL1 SLC30A6 BAZ2B DHX30 TSHZ3 EPHA8 JKAMP LONRF2 L3MBTL2 LMF2 CATSPERD PGAP4 SYNGR1 NBPF3 ZNF644 ARHGEF39 SOX6 GPLD1 CARMIL2 UNC13B KLHL7 LRP8 CRAMP1 MPP3 EMX1 RTP3 ZNF527 EP400 NDUFB10 KCNC4 KLHL36 PLEKHN1 AKR7A2 ZFHX3 TCF21 BRS3 UBR2 CRLF1 ATP2B2 GPBP1L1 STAMBP GRHL3 KLHDC7A OR8K1 B4GALNT4 IL16 RHPN2 EFEMP2 DPP8 CIMIP2A VKORC1L1 ACSS3 MST1R LTBP2 KCTD14 SLC6A1 ICMT CD1E RPL10A LPAR1 THSD4 DNAJB5 HNF1A FLG2 PPARD SPRR2E SLC4A7 SCN2B IQCN DIO1 TTLL6 PIK3R2 PCDHB4 RGS7 U2AF1L4 SPTBN4 SLC2A5 LCE1C RLBP1 EPHA2 CCNC WSB2 PDE4A ATOSA POPDC2 ALDH1A2 USF3 ABCA13 TMEM63A FBLN1 MIIP TIMM17A MTF1 CSPG4 SLC44A5 HEG1 OR9G1 TNFAIP3 MSMP KCNK5 ZBTB40 SYNE3 PRG4 CCR4 HYAL3 CLEC4F EVA1B REG4 LRRK1 OR4X1 FCER1A KIF1B PPARG HIVEP3 ZNF441 CASKIN1 RPL19 RAB13 S100A8 USP48 DOT1L EBI3 TRA2A SLC25A3 BRD10 POGZ LRIF1 TRIP4 ZNF263 ACSM2B UBR7 GALNT15 CADM2 SPIDR CAD TCTN2 MBD4 CCDC18 H2BC18 EIF2D KRT31 SMPD4 SNX33 DEFB110 CSMD3 SIK3 F5 GJA8 UTP11 ACR KCNA10 SPATA31A7 CELSR3 HS3ST2 SLC25A17 AADACL4 BSCL2 ITGB2 IQCC CCDC51 BRAF ANKRD52 USP35 RFXANK IGHMBP2 PIP5K1C TRIM5 MAST2 RORB ZZEF1 FRMPD1 TRPV2 CCDC59 ACAA1 ANKS1B ZNF683 TPO HCN3 LHX1 KALRN CPPED1 VWC2L BNIP5 NUFIP2 UBE2I B3GAT3 ASB1 ADAMTS18 CRNN HHIPL2 FZD2 PRKCZ RFLNA CREBBP WDTC1 DNALI1 NPAS2 KLHDC4 TTC38 CERS4 PLA2G6 LRRC25 MRPL23 YRDC ERBB4 NOD1 GPRIN3 POLQ IL37 CERS3 TTI1 RPL5 SYN3 FRS3 PDIK1L ARRDC5 TESMIN PLCXD2 GAS2L2 SYNCRIP MAML2 TNF S100A7A TVP23C CAPZA1 ATP2A1 TRH MRPL54 DPPA2 NR2C2AP BEND6 NNMT ZNF737 HTT GNAT2 TNXB MAPKAPK2 REV1 KDM2A COL1A1 RHBDF1 SLC50A1 DCAF12L1 CHD2 GLOD4 THAP11 NLRP10 LCE1A PLAAT5 WBP2NL PTCD3 ZNF675 RNF220 OBSCN ENOPH1 CA1 KCNH4 ANKRD28 IL2RB PCDHAC1 OR5AS1 GCNA ZCCHC14 IFNA10 TRPM6 H1-1 TLN1 BIRC6 EZH1 TNR PARS2 HECTD3 SDK1 PON2 SZT2 CDK12 TTBK1 VLDLR NDC80 NBPF1 CARD11 CD86 KPRP GALNT8 TMTC3 IL12A ANKFN1 PPIAL4G CCKBR MAGEB2 SMOC1 PRC1 MIB2 OR52E4 RSPO1 MYLK4 MKI67 GRID1 OR5T2 CXCL16 NUP210L CD160 DRC1 GNAI2 ISX SLC3A2 MTHFR ZNF7 UBFD1 PCSK6 KDM4A TPX2 KPNA6 PHTF1 PRPF38B STK32C POTEC MTNR1B RASEF KIF14 RGL1 TMEM51 ZNF599 TSPAN2 ZNF98 PNPLA7 FKBP15 LRP1B XAB2 ZBTB43 MED24 DSCAML1 PRM3 UBR4 PAQR7 HOXB13 TOE1 SLC16A4 TNP2 FBXL2 ISLR HUWE1 ERO1B MATN1 PROM2 HJV MYO1H CNTLN CLK3 COMP NADSYN1 CEMIP2 LRRC41 MYL6 DENND2D TGFB1I1 KRT33A FCGR1A FBXL7 NAV1 CD200R1L MUC16 HIC1 GHDC PRX ZNF878 SLC5A5 GRIN3A TXLNA ESYT2 AHSG RPRD2 GPN2 CACNA1D SGIP1 KMT2D KEAP1 RASSF1 ZNF676 C2orf78 ANKS1A CCDC93 TOP1MT ABCA12 DEF6 PRKDC GOLT1A MC3R EIF3I SLC22A7 SLAMF8 KCNJ12 OXSR1 B3GALNT2 PSMD4 HERC1 SPATA31A6 ZNF91 KIAA1549L CSMD2 RBBP5 TTC12 PHF1 CNTNAP5 BRD1 ITGA11 SRRM2 WDR90 KLHL10 NUDT2 AIM2 LARS2 MFSD2A PCDHB1 SNRNP200 SYNE1 TEKT2 TXNIP UPF1 CAPNS1 GTSE1 KNDC1 KIF7 ATXN2 JAK3 ITGBL1 IQGAP1 HRAS PHRF1 SLC1A2 TRPM3 ATP13A2 PLXND1 KSR2 DGLUCY INVS VPS16 SSBP4 TAL2 CHD5 NCOR1 LTF COL18A1 CSDE1 ZNF799 SLC45A2 OR5H15 MTAP HMGCS2 ZNF462 ELOA EIF2B1 TINAG TBCC PSMA2 PTX4 KLHL18 HTR1D SNRPC CDYL FOXC2 CZIB SLC6A15 PIGR RPA2 ZNF492 SLITRK5 PHF20 FOCAD PMM1 TM6SF2 SNTG2 RTL1 ACACA TRAK1 ISG15 ZNF778 TTC13 TRPM5 OR51Q1 MAN2B1 CADM1 PPP1R42 MORF4L1 CSRNP3 ANXA4 ACACB STAT5B KCNA2 ALG1L2 CHST2 STAC2 PIK3C2A NDUFV1 CCDC34 CEP15 ADGRA1 BBS10 ERMP1 THEMIS2 ADAM15 KIFC1 TMEM201 RDH8 HTR1E CELA2B SUSD4 GALNS UBQLN1 TINAGL1 FOXN1 ZNF738 AHDC1 B3GNT3 SLC22A8 ZNF571 TAOK2 NECAP2 VILL ZNF782 ABCB1 ISCU MTOR ZFP69 GOLM1 WDR3 MEX3B SPRR2F SLC10A2 OR51B4 UBTF SCARF1 CLTA C17orf78 TRHDE TASOR MRGPRX1 KRT25 DAXX DYRK4 EIF4G2 ALPL MMP16 HSPG2 CTDSP2 OR56A1 PRM2 EFCC1 SIRPA RHO OR6N1 WDR77 C6orf62 CHST8 HPN SLC25A20 ADCY5 PRDM7 FAT3 HRCT1 NUP133 CCNP PTBP1 TSTD2 ICAM5 ARNT2 NUP98 CSF3R EPS8L3 DST SWT1 ETV4 MLLT3 OSGIN1 GBF1 LUZP1 SCAP ZNF442 ATP6V0A2 CD101 SPTBN2 CNTN4 CFAP141 UGGT2 PARK7 UNC45B AP4B1 NKIRAS2 RAP1GAP ZNF789 DAB1 SNX13 PADI4 ALOX15 PRR5 IPO9 WNT2B APBA1 GABRE ZMYM1 FRMD3 ABTB1 HIPK1 STAB1 PADI3 HSP90AB1 KRTAP5-7 BUB1 KCNA3 RHAG SLC26A9 HBG2 CNTNAP4 GDAP2 MTX1 DNMT3B DUSP6 DNAJB2 COL11A1 SULT1E1 SIGIRR TTN CCDC144A ALS2CL S100A3 PPP2R2B DUS3L KANSL1 ANKRD35 FZD4 DLEC1 NUTM2G PPP4R3B ABCA4 SACK1G RMP64 DMRTA2 FLII LRRC2 FOXJ2 SFSWAP EPHB2 PIGW RPTN NCK2 SMOX YY1AP1 WDR64 ELP1 DPH2 LRRC8C DPP3 ZNF562 TRIM16 OR6Y1 ADAMTSL1 PDIA6 CPNE9 SCN10A ZNF341 SLC8A3 GATAD2B PLXNA2 TMF1 GPR157 HDAC11 LSR SMPDL3B ATMIN SP140L LRFN4 TMEM243 F13B ASB7 C1orf174 CCDC197 QTRT1 IPPK RBPMS2 ITGAE SP140 RRM2 TBC1D2 PHC2 SYNJ2 SPAG17 MAP1S ATXN1 HIPK3 TRIP10 LRFN2 MYORG ADAMTSL3 FH ATP6V0B DARS2 GRIP2 LDLR CYB5R1 SCN5A UNC13C EXD3 IRAK2 SLFNL1 PDE12 MYOM3 CTU2 TEAD3 MADD ARHGEF18 NISCH DEPDC5 OVGP1 SFI1 MRGPRX4 INCENP ERMAP KRT83 FCAMR LRRC8B COQ8A AADAC SMARCC2 PTGFRN SS18L1 JUND TRIOBP ADORA1 BUD13 TUBGCP6 FBN1 BRICD5 MLF2 SCN9A MUC17 TDP1 NBEAL1 SEMA6B BEST4 IPO13 ETAA1 VPS13D STRIP1 CHL1 PKDREJ STAT3 CACNA1B CSF3 ACBD3 FAM187B ARHGEF10L COL6A5 RNF207 GIPC3 MRPL21 DTX1 COLEC11 SYK IL11RA ZSCAN2 EBLN2 OR3A3 ELOVL1 ZBTB16 INTS14 ADAMTS7 RHCG PBXIP1 THOC6 ZNF367 CYP19A1 OR1S2 HDAC6 TUT4 MASP2 SLC22A15 CTBP2 ARFGAP3 CCL7 SNRNP27 ADORA3 TAS1R2 WDR6 FILIP1L FMOD HSD11B1 ALDOB CLSTN1 CCDC74B SMC1B NCAN LRIG3 AMOTL1 RPL11 SPRR3 GRIN2B TTF2 PDPN ZSWIM5 FOXB2 RAC2 CIRBP ZBTB9 AQP7 TP53BP2 GATAD2A QKI KRTAP5-5 EPB41 DPH7 KIF17 EEIG2 PSRC1 ADPGK ITPK1 THRAP3 ZNF99 PGLYRP3 MGAT4C EML1 DCSTAMP GCM1 HNRNPR RAG1 DAGLA COL11A2 SEMA4B SLC12A4 LCT ENPP4 LRRC52 ACLY MTA2 EPS8L2 USH2A ZNF420 COQ7 FOXL1 TMEM167B TMEM63C CD1B HSD17B3 LTAP1 B3GALT2 MRPS9 FBLIM1 ALPP BRPF1 JPH2 PCDH9 SLCO5A1 TMIE OR52D1 GMCL1 ZMYND12 PRICKLE2 FBXO42 PTPN9 SMU1 OGG1 CTNNBIP1 AKR7L CTSD SP110 LIMK2 MYH15 PCBP4 KRTAP9-9 RPS6KA4 KCNC1 ATP2B4 HEPHL1 DENND3 ARID1B CAPRIN2 NSRP1 GPR153 ZNF709 PDE10A DPY19L3 NT5C1B SUPT5H PPP2R1B CD81 ABHD17B CNTF KRTAP4-6 CPSF7 TSPAN16 UBXN10 MYH9 LACTB PDE1C ADAMTS14 CORO1B CLIC1 AGTRAP APOL5 PIK3R3 MYO1F ATM ADCY9 APPL2 APOL1 CHAT KARS1 ESF1 CLEC1B RPSA MESP1 CNDP1 CCDC87 LANCL1 MYT1L HDGFL2 NR2E3 PAF1 GALK2 H2BC17 SHC1 KRTAP4-9 ACSM3 RPP25L EPB41L5 IRF8 EMILIN3 PLP1 TDRKH ZBTB11 ZBTB17 EPS15 SLC13A2 VRTN RRAGC SCN3A PNPLA6 PHF23 MYOF KAT6A WDR62 RYR2 MAMDC2 NOTCH4 AGBL1 RCC2 IL10RA PIGO CDH15 H3-4 GXYLT2 ZNF208 ZNF658 OR10J5 PRPF4 EMC1 CERS6 GLO1 SCYL3 OR13D1 DNAJB8 ABCA1 PARP14 AP2A2 PDCL3 TAF5L OR2H2 CPT1B PADI2 XKR8 ZFP36L1 EPB41L1 CCDC88B BIRC2 SLFN13 CADPS AGRN EPG5 SLC2A7 ZSCAN31 CTPS1 RPS6KB2 HEATR5B GPR156 ZCWPW1 ZNF322 CDKN2B UTP20 NCF4 PTGS2 CLK2 CA14 NKAPD1 ECE1 TRIM67 PID1 ARID3B SACM1L SPATA21 SPATA31E1 GFOD2 PGLYRP4 INPP5B CA6 LDLRAD1 WARS2 NAP1L1 GIT2 PDE3B USP31 WNT3A SAMTOR ABCA3 HS3ST6 IARS1 ZNF559 HOXB2 TCHH WDR24 PPP6R3 DNAAF9 RSAD2 LRRN4CL ANKRD27 PARP1 SRGAP2 USP8 AGBL2 SLC9A1 TFAP4 GNB1 ITGA10 ATG4C CEP170 MAL KIAA0319L OR4C3 THRA COL9A2 CAPN12 TJP2 RNF149 ZFYVE9 POLR1C JMJD4 KCNA6 GRM5 MKLN1 CALML6 FAM234A TRIM22 TAAR9 PLA2G2A RPAP2 TRPC6 MAG TBC1D22A ANKAR MYO5A MRGPRX2 ADGRL4 FAM78B DIDO1 MAN1C1 SYT9 TMEM39A RTCB RUNX3 ADGRB2 ITIH2 DLL3 RAB3GAP1 GPI LRRC49 KAT7 DENND1C INAVA EPHX1 EARS2 CCDC141 TAOK1 CSRP1 MAGI3 NSFL1C TRIO RERE HRNR MUC5B KIF24 PATZ1 CNTNAP1 SLC38A11 RP1 KBTBD12 NELL1 OR5D18 CCDC180 SPRED2 SELP AKAP12 STIMATE-MUSTN1 C1orf94 MYBPH ULK3 CCER1 ZNF165 UNC5B DISP3 ZNF689 IQCB1 SMCP ENPP5 COL6A6 TCEA3 WDR72 CASZ1 AURKAIP1 HCAR2 COL6A1 ZNF484 MYLK MYH13 PTPRS SPOP JAKMIP3 PLOD1 CMKLR1 TENM2 SDF4 GRB7 EVA1A C1orf159 TRAF7 RPS6KA1 TTLL12 GAST SLC45A1 TPH1 MUC1 ADAMTS9 LHX8 DIXDC1 LELP1 ARHGAP25 ABCC3 SLC6A17 MYO7A CDH2 TAS1R1 RSBN1 ZNF317 LCE1F MUC5AC LRRIQ3 BCAR3 ANAPC1 OR10A4 CTNNB1 OR8U3 DPEP2 NNT BMP8B TOP3A
